Paper: PMC9816180 (part 2 of 3)
Gene lists read by software from the paper's tables and supplementary files (Rummagene). Names were converted to human gene symbols, whatever the organism studied; row order is not kept.

Column: 41598_2023_27420_MOESM1_ESM.xlsx-In-SYMBOL
Caption: AD genes, expressed in at least one of the considered brain cells (Supplementary Fig. **1**)  Supplementary Information 1
Genes (1521): DNAJB2, NRXN3, TJP2, SLCO1C1, KCNJ3, NONO, GDA, TGFBR1, GMEB2, SKAP1, DICER1, NCSTN, NPAT, PATZ1, ITPK1, RAB21, TAGLN3, ESR1, RXRG, MSR1, FLOT1, ANKS1B, TMSB4X, COL18A1, CDYL, CHRNA2, KAT8, ABCC5, SLC3A2, THRA, SLC12A2, NDUFV1, SLC4A8, ATP1A1, FBXL16, COPG2, ATP8A1, ESR2, GRIN2A, NR1H3, USP22, NR6A1, WNT7A, RARB, DISC1, C1QTNF4, SP2, ASAH1, WIPI2, SNX1, PRDM10, MAP7, EZH2, EPHX2, TAF9B, RAB6A, GTF2I, BCL6, SLC8A1, SIX4, PDIA2, NR1H2, BLVRA, EAF1, NFIX, ELAVL1, GRIN2D, MRPL14, F3, NFATC3, LAMA2, SLC24A4, PLXNB1, IL6ST, EEF2, LNX1, CDCA7, MRPL1, ARAF, DNM3, BAG4, ULK1, SH3GL2, SLIT3, DPF2, SLC16A10, VLDLR, MRPL57, CREBBP, MALT1, SLC16A7, PLCG2, DAP3, HTRA1, AXIN1, UNC119B, SPI1, DLX2, NEFH, ENO1, BAIAP2, TCF7, HRAS, BEX4, CSNK2A1, OPALIN, GTF2F2, PARVA, IRF2BP1, SMAD4, ZNF282, FOXP1, NLRC4, SRF, ISCU, CTSS, PGRMC1, MRPL43, GRN, N4BP3, DCLK1, TIMM13, MBP, ABCC8, MAGI1, NLGN1, MOG, MEOX2, EAF2, MCU, DNMT3A, FABP3, PDK1, MAP9, PLCB2, NKX2-1, MARK1, SPCS1, CD47, HSPA2, SLC8A2, KLF3, ZNF281, ERBB4, HTR4, CACNA2D1, TTBK2, MDM2, GDAP1, NUCKS1, PRDM4, WNK1, CDK18, MAF, IFNGR1, MBNL2, GRHL1, ATF4, EIF2AK2, PRRX1, A2M, CDK5R2, NUMB, NR2C2, HIF1A, SYNPO, OLFM1, BIN1, ARHGAP26, NDUFA10, HDAC1, ADAM19, GABRG1, FLOT2, BCL3, EHMT1, ZNF385D, ZNF343, ATP7B, HOMER1, BHLHE41, IQGAP1, FNBP4, PRDM1, NLGN2, PLAT, ATP2B4, MTRR, RAB3A, ATM, JAM2, CNKSR2, ZNF609, HSPA8, ZBTB7A, CNP, ATP6V1E1, TCERG1, GLIS1, IDH2, SRSF2, AKT1, NFAT5, FA2H, NFASC, CSRP1, GTF2H3, ADAM9, YBX1, RIN3, SYN2, CHMP7, CFTR, BSG, PTPRJ, NACA, KDM3B, MSI1, EIF4E, ALK, PPARG, SULT4A1, MEIS2, ITCH, CDK7, ADNP, PIK3R4, FABP5, EIF4E1B, SRC, PLEC, HSPB8, NRP1, DLGAP1, NLRP1, TRIM32, PGM2L1, TPST1, PRKAA2, SLC22A23, GTF2A2, DIRAS1, ZBTB43, HACD1, NLGN4Y, RIPK1, DOCK4, TFEB, IRS1, SLC4A3, ABCC4, KCNQ5, RPS6KA2, RAPGEF6, E2F3, RAMP1, TAB2, PSMC1, GRM5, TRPC1, PTPRT, NUP88, HSPB1, HDAC6, GRIN2B, MAF1, HLA-A, SPG7, ITGAL, AP2A1, RABEP2, RNF4, CHRNA4, THAP3, IRF2, SLC16A2, TMEM229B, KIF1C, ZNF384, CLPTM1, PXN, UNC13A, YIF1B, ACAT1, KCNJ11, SLCO1A2, SCN8A, RFX5, CTNNA3, SPPL2B, ICA1, LEPR, TAF6, APLP1, LRRK2, DYNC2LI1, CREM, CNTN5, NPM3, SLC40A1, JAM3, DBN1, FGF2, CSTF1, TACO1, RANBP9, RFX7, VGF, ELF1, CNR1, ZNF684, CLTB, MAPT, PARP9, ETFA, DOCK2, MAP3K13, TUBA4A, GABBR1, DCTN2, ERC2, SMAD2, ZNF740, TRIM46, KIDINS220, ST8SIA3, SNTB1, GMPR, HNRNPK, PREPL, DHCR24, EPHA4, LRP6, SCO2, ZNF536, RARA, ZNF771, ATG101, OPA3, PRDM6, HSPBP1, PRDX6, APP, RET, ZNF395, PRKAR2B, SLC43A2, ZBTB21, ACHE, SNAP91, TSPAN12, HMGA1, SYN1, RTN3, GRIA2, SP3, GRIA3, EPOR, PAWR, CALM1, RPS6KA3, LRP4, CACNA1C, ITGB1, NCOA5, DPF1, RHOA, CD36, ACO1, HDAC3, LCOR, GAD1, JMJD6, IL15, FAM107A, POU3F4, MDH1, ETV4, SCN7A, IST1, CST3, NSF, FOXJ3, CCDC25, COX5A, TAF13, SREBF1, IDE, IPO5, SLCO5A1, SLC38A1, GMEB1, RTN4R, SORCS1, COMT, PLPPR4, DHRS11, CAST, TSEN2, UBQLN1, GRIN1, ABI2, HTT, MFF, FRMD6, ATMIN, CCNH, TRIM25, SGIP1, SH2B3, TEK, CADPS, FGF14, C5AR1, MAP3K12, CEACAM19, HMBOX1, SPTBN4, TAF1, SCARB1, NR2C1, PPM1F, PLXNA1, APC, ZBTB22, NR2F6, KCNH5, TTBK1, TAF1C, DMXL2, ANXA4, SLC36A1, HNRNPU, NLGN4X, PLP1, DLX6, NEDD9, COX6B1, MAPRE2, CRIM1, KLF12, MRPL27, MMP17, ATP6V1B2, PIK3R3, NR2F1, NCKAP1, PRKACA, MGST3, SLITRK4, SFRP1, MAMDC2, MAFG, HS3ST5, ZNF618, RABEP1, LYAR, RFX3, SLC1A2, CDK5RAP2, GABPA, SIRT1, IGF1, HNRNPA1, GTF2E2, VCAN, GABARAPL1, SCG3, CSNK1E, HSP90AA1, SLC29A1, DDB2, AP3B2, ERG, ANK3, HIRA, SOX12, ARF6, BICD1, ZNF444, APBB3, SLC39A13, SLC16A1, VEGFA, ITM2B, MOBP, PFKFB2, ONECUT2, PLAGL1, NFIC, GTF2IRD2B, ADRA1A, DR1, CA2, RPH3A, APBA1, RAC1, RAB3IP, ABCA3, CASP8AP2, MTR, SV2B, PDHB, MAPRE3, SYP, GRIN2C, EPHA7, IGF2R, GFAP, RXRB, JDP2, PTPRO, TAF8, CYC1, PTPN11, PSMA1, CD200, EFNA5, MEOX1, ADM, SLC44A2, SLC8A3, CX3CL1, HES6, ENC1, NR1D1, SMAD5, PARK7, NFIB, CDK5RAP1, SNAPC3, ARNT2, HSF4, BCL11A, TUFM, XPA, VCL, MRPL11, PAK2, KCND3, RRM2B, IPO7, EEF2K, RFX4, ABCC10, ABI1, MLLT11, MECP2, DLX5, HMGCR, SLC6A6, NRXN1, MYRF, SLC6A8, FADS2, NSUN4, ZNF141, RAB5A, STXBP5L, BRK1, ELF2, ACTN1, TJP1, FKBP5, BRSK1, KLF15, FAN1, SLC1A1, CD81, SLC4A7, KCNQ2, MAPRE1, EED, KBTBD4, RTN1, CHCHD3, MAPK8, PIK3CA, PTGES3, NGF, GART, FOXJ2, TF, CELF1, RFX2, BAD, MBD3, NQO1, ERN1, CACNA1B, CLTCL1, PDE8A, CEBPB, TGFBR2, PCMT1, EGFR, ATP2A2, FZD6, ITGA3, LHX6, LDLR, SLC13A3, NRG1, DVL2, IGFBP5, NMNAT2, MRPS22, ZNF274, RTN4, CDK5R1, GSTO1, TRIM5, DDOST, NOX4, ATP1B3, ATP2C1, CNBP, ZNF12, BSN, EGR1, PSEN1, PHF24, STXBP1, SLC4A4, MDK, MTHFR, MTOR, CHRNB2, SP9, PTGDS, INSR, NEUROD2, LAMC1, STT3A, QPCT, DESI1, CHD4, SLC2A8, RB1, BAG3, DLX1, SLC7A6, GABRG3, TESPA1, FERMT3, SPRED1, GRIA4, AGO2, TEF, MAPKAPK2, APOD, ATP2B1, STT3B, PSMD1, BLMH, UNC79, PHGDH, SCRT1, FOXO3, OXR1, MARK2, KIF2A, TFRC, ARX, TCF12, SLC44A1, PCDH11X, SLC6A1, DHFR, MRPL17, TAF7, GMFB, ILK, SP1, SC5D, NFX1, CREB3, RAB27B, SLC6A17, GSK3A, GTF2F1, ELK1, SLC5A6, IGF1R, PPP2CB, SRR, BCR, GAPDH, PRKCD, CMC2, GTF2IRD2, ZBTB16, MRPS23, CDH22, CHRNA7, ARMC5, GAL, MARK3, SLC22A4, MXD4, P3H1, TSC22D4, DNM1, NTRK2, KCNC2, GSN, GABRG2, KIF5C, LEMD2, SNTG2, TBP, PPID, ZFHX3, SPP1, SORL1, DVL1, NRBF2, FZD4, AP2B1, LNPEP, TRIM4, CD74, TCF4, PTK2B, PFKP, PICALM, YWHAZ, NXPH2, CYCS, UQCRC1, DCAF7, LCORL, TRIM62, TAF15, ATP1B1, RAB11B, VPS4A, MYPOP, BRD8, ZNF136, GGA3, UNC5C, NDUFS1, BRSK2, SCN2A, CAPN1, VAX1, TPK1, SYT1, FIBP, RPS27L, MRPL55, MAPK14, NEDD4, PLCB1, YAP1, BBX, ABCA6, OVOL2, GNAQ, HMGB1, LRFN2, CDH1, BAG5, NFKBIA, TRIM13, TESK1, PPARA, DYRK1A, HDAC9, JUN, PSAP, CDC42, VSNL1, SP8, COXFA4, TMED10, PTPRB, FYN, REXO4, TLN1, PRDX3, AP3D1, RFX1, APEX1, SDHA, MRPS2, KDM1A, POU2F2, KLF6, ZBTB37, PNMA2, HEY1, SLC27A1, HSF1, CEBPZ, GPATCH2, RUNX2, HECW2, DAAM2, ZCWPW1, LRP1, CDK5, ABL1, MGAT5, CRY2, RAB29, ZNF454, ACVR1, PTK2, THRB, GTF2B, CTSK, STAT3, NRG3, TNFRSF1A, LAMP5, PAX6, MEF2C, TRADD, CIAPIN1, DOCK3, ZNF133, ATP6V0A1, LYN, CAMK1, SST, WDR1, LIN28B, CRH, B2M, GNB5, SLC29A4, ABCA2, TFAM, ITPR1, DBT, PTPN13, SLC2A13, CSMD1, SCAND1, INO80E, DNM2, TCF3, CEBPG, LRPPRC, NUFIP1, SYNGAP1, PIP5KL1, SLC22A3, SEMA3A, ATF6, SNX6, BAG1, PIK3C3, HINFP, MRPL44, PPP5C, ACTB, BAG2, MRPS16, USF2, STARD10, PPP3CA, ZBTB18, SLC2A1, ATG2A, MAPK1, IL18, ESRRA, SV2C, CCNE1, SAMD12, ROBO1, PKNOX2, DYNC1I1, TRIM37, CSNK1A1, BMAL1, CLSTN3, RAB27A, ZBTB20, SYT13, DHTKD1, ABL2, HNMT, NDUFS7, PPP2R2B, MAPK3, WNK3, PROX1, DBI, DCAF12, HSD17B10, TCF20, EIF2S1, CD2AP, ATP1B2, SUZ12, KIF5B, ZSCAN29, KEAP1, TCEAL4, SNAI3, AIFM1, FTO, HNRNPM, KNSTRN, BEX2, PSMA3, RRM1, ZSCAN31, ZSCAN5A, ARFGAP2, SLC2A3, SIRPA, FOXN2, MDH2, ECE1, SLC7A5, TEAD1, CFL1, P2RX4, SGPP1, CPAP, RABGAP1L, WWTR1, GSK3B, PDHA1, TRIM52, SENP1, CRYAB, DPYSL3, FBXW7, ZFP1, MAP3K3, THAP7, BRCA1, MAP2, TAF2, SGPL1, PRKD1, EML6, COX4I1, GABRB2, RICTOR, USP11, LDB2, LAMA1, NUPR1, COX15, CHUK, TMX3, CTBP1, MAZ, APBB1, MLX, ETV5, IGFBP3, CLTC, SLC12A5, ABCC1, TFE3, GABBR2, NYAP1, FADS1, NAE1, CS, VPS18, CLASRP, AK1, SLC27A4, ID2, STK39, PGLS, NRN1, SLCO3A1, HSP90AB1, DNAJA4, CALCR, CAPN2, NFYB, SREK1IP1, SLC46A1, COL25A1, MRPL37, RELN, GAB2, MRPL48, LRP5, ZYX, DLG2, CAND2, ZNF644, KCNC4, LMNA, SLC29A2, APOE, CNTNAP2, HIF3A, SOX4, TRPM7, HCFC1, PKNOX1, TDO2, DLG3, ANP32B, ARHGAP35, LGMN, RAB11A, WNT5A, GRIA1, NCAM1, SCN9A, SLC38A2, TRIM8, PTGES2, SREK1, CD63, G3BP1, OSBPL2, LRP3, ADRA1D, MRPL46, CYP27A1, MRPL39, BEX5, CPSF4, KPNB1, SNAPC1, NHERF2, DMD, KIF1A, LRPAP1, CLTA, EFNA3, TRIM27, TPI1, NFKB1, PAFAH1B3, ATP2A1, HPCAL1, ELK4, RPAIN, CKAP5, RAP1B, UGT8, CSNK1D, GAB1, BCL2L11, HSF5, SLC39A6, ZNF75A, MAP4, TAP1, FOXK1, LGALS1, SCARA3, NR3C1, TMPO, WDR7, CGGBP1, ASPM, CYFIP2, KALRN, CHST11, EFNB2, BID, ATP9A, KLHL3, STAG3, POU3F2, CHRM3, TMF1, TTYH2, TCFL5, ABCB1, BAX, LIN54, ITPR2, CTSB, DLD, CTCF, KLF13, ETS2, DRD3, ESRRG, TRPC3, PRDX1, RAB4A, ACTG1, PLEKHA7, ATP2B2, PRKCA, ABCG1, GPR37, NDUFA1, APBB2, CUX1, ATF6B, EPHA5, ZNF821, SNCA, TGFB1, PPARD, SOX2, CAMTA2, UGCG, FRMPD4, BECN1, NR1H4, UBTF, YY1, MARK4, PPP1CA, RPS3A, PSMC3, FIS1, NDUFS2, NR2E1, PZP, TRERF1, PLAUR, ELAVL4, DIO2, PACSIN1, BCAS1, GNB3, CDK11B, ACO2, MTMR10, CHMP2A, SLC30A3, LAT, DCN, NDRG2, TAOK2, FERMT2, CD9, NDUFS3, BMPR2, TAF11, CFAP119, AK4, PSEN2, APH1A, LAPTM5, CREB5, MTF2, PPARGC1A, NUP160, PAPOLA, MRPL40, TAC1, GSTK1, IKBKB, POLG, IKBKG, TAF12, AADAT, NRF1, BCL11B, MAP3K5, SASH1, SLC6A11, PTTG1IP, PAK1, NEFM, DAPK1, ITIH2, FOXG1, STAU1, TMEM259, NAB2, SNAP25, HIVEP1, TICAM1, ZNF449, NAAA, GSTM3, RORB, HLF, RNF40, SLIT2, PSMD7, ELAVL2, CDH2, JUND, GLI3, POMC, TUBB3, GPC6, RYR3, ZNF250, ACSL1, CRKL, LPIN1, NR1D2, XBP1, NOS1, PPP1R7, KAT2B, CSNK2A2, ANK1, NGEF, PLLP, SOD1, TMEM106B, TAF10, ADAM10, HBEGF, SLC24A2, CLU, TIMP3, DPY30, GOLM1, ZNF76, TAF4B, FBLIM1, PRDM2, MAP2K1, GPI, NGB, PELI1, RELA, LPP, DBP, TOMM40, NR4A2, CTSL, GTF2A1, CTBP2, ZNF263, MAPK9, WIZ, GTF2H2, SLC1A6, MRPL49, KLF5, EPHB2, KIF5A, PREX1, SET, MRPL16, DLG4, SPAST, SCARB2, KIF13B, GRM3, ZSCAN9, PLEKHH1, MRPS15, ATP6V1A, COX10, DAB1, TMEM184B, ERBB3, TRMT112, FGF12, ATP2A3, DDIT3, LRRTM3, IMMT, C1S, GAS7, RIMS2, SLC7A8, TP53, PSPH, TAF4, SPON1, NCOA4, GPS2, ZBTB14, NACC1, CHRM1, PIN1, BACH2, PTPN5, ADRA1B, EFNB3, SNAPC4, DNAJC6, SLC22A5, CACNB4, SLC22A1, CAMKK2, CTNNB1, ZNF140, CGNL1, BACE2, UHRF2, CERCAM, CBL, DPYSL2, APAF1, ASCL1, LRP8, CTNND1, DDIT4, UBE2N, SYT12, KHDRBS2, FOXO1, SIN3A, MAOB, GBA1, COX5B, MTCH2, SLC1A4, CREB1, EFCAB13, IRF3, ZBTB33, HTR2A, TAB3, ZSCAN23, KCNIP1, CASP3, DPP6, EPHA3, BCL2, DRD5, EZH1, GPM6B, ATG13, TAOK1, SLC7A2, IL16, PRKAA1, JUP, SLC47A1, SLC7A1, UBE2T, SNTG1, JAK1, RB1CC1, CASP9, ADAM17, FBXO2, CPLX1, GPHN, ROCK2, ATCAY, MCPH1, P2RX7, IRAK1, GABRA1, TMEM219, ATP1A3, AP2S1, PHF1, ANXA5, HMCES, BICD2, ODF2, APLP2, P4HB, SYK, SH3GLB2, NRGN, PRNP, SERPINI1, EIF2AK3, TSPAN14, EP300, STX1A, VCP, ABCA7, ZNF345, MADD, SLC24A3, MAP4K4, MRPL50, UBP1, CSGALNACT2, NIPBL, OPHN1, SATB2, ZBTB2, SYNPO2, SLC12A6, BACE1, ATF2, MAP2K7, TUBB2A, SIRT3, STMN2, DROSHA, CISD1, PCSK2, TAF3, MRPL15, JUNB, CYFIP1, CRHR1, OLFM3, MYO1D, MAP1A, LAMTOR5, CLDN12, AGAP2, JAK2, ABCA1, POU6F1, ACTN2, CEBPD, CACNB1, PPP1CC, SLC25A11, CUX2, ETV1, RUFY3, SLC27A3, AR, RXRA, GABRA4, APH1B, PTEN, PTPRZ1, PBX1, SIRT5, MEIS3, E2F4, KLK10, MTF1, USF1, KIAA1549L, MSN, HABP4, TFAP2E, CYP46A1, MAX, TFCP2, ZNF276, DRAP1, SQSTM1, ZNF704, NPAS2, SLC25A4, CLDN11, ANO6, TFR2, ITIH4, UBE2I, ATP6V1H, FRAT1, DOCK1, TRIM67, NR4A1, POLR2E, DKK1, PIK3CB, ANGPT1, DLST, TBK1, NNT, S100A6, GRIP1, CLOCK, LRP2, SLC1A3, ABCG4, SIRT2, AMBRA1, LACTB, SMAD3, CIRBP, AP2A2, CACNB2, IL6R, IL34, BCHE, SREBF2, DAD1, KNOP1, DPP10, SLC15A2, IQSEC1, YOD1, PTPRR, TCEAL6, MEF2D, IRAK2, EHMT2, NEFL, RAB7A, NR3C2, SLC4A10, CACNA1A, ATR, WNT10B, MME, SLC24A1, TRIM14, DUSP22, MID2, ZNF32, NFKBIZ, GTF2IRD1, BHLHE40, MAP1B, ROCK1, PTN, NLGN3, PPA1, PLA2G4A, SLC6A12, NDUFA12, ZBTB26, EPB41L3, ATP6V0D1, TRAF6, HSF2, ATG14, TAF5, DNM1L, FIZ1, P2RX6, BMP6, CBX3

Column: 41598_2023_27420_MOESM1_ESM.xlsx-Mic-SYMBOL
Caption: AD genes, expressed in at least one of the considered brain cells (Supplementary Fig. **1**)  Supplementary Information 1
Genes (739): PTEN, VSIG4, LPL, FYN, HSPB1, HLA-DQA1, DICER1, SNAPC3, ABCG1, CTSB, COX6B1, KIF5B, CYBA, CACNB4, ADAM10, IL1B, ACTB, PTPRC, ANP32B, GPHN, LCORL, PRDM2, UBQLN1, NRXN3, CREM, BAG4, PAK1, TEAD1, ABCC5, GSTK1, EPB41L3, RAC1, VCAN, DMD, AMBRA1, TGFBR1, DNMT3A, FAM111A, RAB11A, CLTC, DAP3, MAX, SIGLEC9, P4HB, ABCC4, RORA, RHBDF2, ATP6V0A1, APOE, LYL1, CREB1, ELAVL4, RTN1, SLC44A1, CSNK1A1, IFITM2, PTK2, SLCO2B1, SREK1IP1, LPP, CISD1, IRF8, ZC3HAV1, PELI1, ZBTB20, GSK3B, DUSP22, PPARD, TRPC1, HPCAL1, SREBF1, PLEC, TRIM5, GAS7, TAF1, SQSTM1, HNRNPK, RTN3, MAF, KLF12, PAK2, ACVR1, XBP1, TPI1, CST3, ATXN3, FTO, CSNK2A1, SRSF2, CDK5RAP2, ZNF644, PIK3C3, BHLHE41, MS4A4A, ELK3, ABI2, PSMA1, MTF1, CD81, TRIOBP, PPP1R18, BACH2, MEF2C, CIRBP, RABEP1, ATF2, CDYL, IKBKB, CYP27A1, CX3CR1, IL15, GAPDH, MAP3K5, EZH2, PTGES3, FOXP1, KLF3, LRRK2, OXR1, AP2B1, NLGN4Y, RAB27B, P2RY6, RIN3, CUX1, EEF2, ATP8A1, DAB1, ITPR1, IMMT, CLEC7A, APOC1, IDE, ATP2B4, FCGR1A, PTPRG, DDIT4, ZNF276, CYFIP1, KDM3B, WDFY4, ACTG1, SAMD12, CD2AP, TCF20, NSF, KCNQ5, HSPA8, PRDX1, RPS6KA3, NR2C2, THRB, SAT1, GTF2H2, ROCK1, MAPKAPK2, RTN4, LNPEP, SIRPA, C3, RUNX2, DOCK2, ECE1, NACA, SGPL1, SLC8A1, MFF, NNT, IRAK2, HNMT, IQGAP1, BIN1, ZSCAN5A, KNOP1, ITGB2, SYK, PPP1CC, APC, HLA-A, MAP3K13, LCOR, GPX4, PLD4, ABI1, DAD1, RPS3A, MALT1, TLR5, EHMT1, CD74, ROCK2, ZBTB16, MSR1, ETS2, P2RY13, RAMP1, TNFRSF1B, TMPO, ADAM9, KIF2A, PXN, EFCAB13, LGMN, NR3C2, DTNA, CNTN5, ATR, P2RY12, ATP1A1, UNC5C, CST7, SIPA1, APBA1, CLTA, PTPN11, SCIMP, CSMD1, CTSL, CHCHD3, NCOA4, CASP3, EP300, G3BP1, ARHGAP26, HTRA1, ENC1, NFIC, POLG, ACTN1, YBX1, FOXN2, SPRED1, BICD1, CLASRP, PLEKHA7, SCARB2, DDB2, NRP1, NR6A1, TRIM25, DHTKD1, NRGN, TPST1, MAPK8, ITPR2, YY1, RELB, SNAPC1, CD36, ILK, BCL2, CASS4, CYCS, MAP2K1, STT3B, ABCA1, LCK, TFEB, GAB1, TTBK2, CAST, TAOK1, CTSS, SYTL3, INPP5D, BICD2, ANK3, ATP2A2, SP3, CTNND1, SOD1, TLN1, MARK2, YWHAZ, PIK3R4, TMED10, UHRF2, ETFA, TRIM13, NAMPT, VCL, DMXL2, SLC4A8, IGF1R, BCL2L11, PREX1, PTPRJ, A2M, RABGAP1L, PTK2B, CDC42, ATF6B, OLR1, NFKBIA, CXCR4, EIF2AK3, ABL1, RREB1, PLA2G4A, TNFRSF1A, S100A6, AIF1, MARK4, JAK1, LACTB, SORL1, CNTNAP2, LYN, NFATC1, SPP1, KIF13B, HMGB1, APLP2, SLC12A6, CSF1R, ENO1, BSG, C1QB, CREBBP, SLC24A3, MGST3, PYCARD, SLC38A1, PIK3CA, SLC6A6, GTF2F2, SUZ12, TGFBR2, TMEM259, ITCH, PADI2, RB1, IGF2R, OPHN1, EEF2K, PPP2R2B, GGA3, RAB21, NR3C1, KCNIP1, PARP9, TCERG1, ESR1, CD47, ANXA4, RANBP9, MSN, CBL, IRF2, ATP1B1, FOXK1, C1QC, BIN2, PSEN1, SLCO3A1, CRYAB, POU2F2, APAF1, SLC27A1, ITGAM, NUCKS1, NUPR1, GTF2B, NR4A2, TRIM38, RAB7A, CYFIP2, NCAM1, MTCH2, ATP6V1B2, ZNF618, NPAT, SYT1, PTTG1IP, KHDRBS2, MAPRE2, RAD51B, MAP4, SLC7A1, HLA-DRB5, SLC7A6, OPA3, ATF6, CEBPZ, FLI1, TLR1, RUFY3, CLOCK, GRN, STAT3, NRXN1, HMOX1, PLXNA1, FOXJ3, SNCA, SMAD5, TYROBP, RAP1B, TAF2, HNRNPA1, SLC25A45, HDAC9, NUMB, NIPBL, PRKCD, FKBP5, CASP8, SERPINI1, ETV5, HLA-DRA, RPS19, ANKS1B, GDAP1, RAB6A, RB1CC1, HTT, SPON1, SPI1, CKAP5, TCF12, SNAP25, PARK7, CBX3, SLC27A4, ITM2B, ITGA4, ROBO1, JDP2, AP2S1, CHST11, FPR1, RAB27A, SIGLEC8, NDUFV1, TCF4, HSP90AB1, ANO6, RNF4, ZNF609, KAT2B, ATP2C1, MAP1A, MS4A6A, LCP1, CCL3, ZNF385D, FOXO1, MTOR, RHOA, ELF2, KLF6, SNAI3, HSP90AA1, IL6ST, CSNK1D, S100A4, RPLP1, RAB8B, TRIM37, AP3D1, CD9, RPS6KA2, SLC2A3, NFATC2, AGO2, ABCC3, PPARA, PLCB1, TAF3, NDRG2, ESRRA, AP2A2, TFRC, TFCP2, CSGALNACT2, TREM2, NAAA, TJP1, ADAM17, FOXO3, NLRP1, HNRNPM, EIF4E, LILRB1, SCARB1, LYVE1, USP6NL, FOS, PPP1CA, RPL18A, C1QA, MYO1E, IL10RA, SLC16A3, DNAJC6, TRPM7, C5AR1, DNM1L, SH2B3, PPARG, PLCB2, LRP1, DCTN2, PLCG2, CELF1, IL6R, SAMD9L, LRP4, SMAD2, MDH1, CEBPB, CD44, NHSL1, TLR2, NRG3, HLA-DQB1, ID2, EHMT2, GPM6B, COMT, LILRB4, BBX, TFEC, SLC47A1, SLC15A2, NFX1, EZH1, TMBIM6, BRCA1, MBP, PSAP, INSR, PSMD1, KPNB1, CGNL1, ATP1B3, RAB5A, ADNP, NFKB1, DNM2, PLAUR, TAB2, JAM3, BRK1, DBI, ITGAX, SLC1A5, CD63, AP2A1, ACSL1, ITGB1, P2RX4, ATP2B1, JAM2, ITPK1, DOCK4, ELAVL1, TMEM119, SLC16A7, HMBOX1, APBB3, FBXW7, CTBP2, TBK1, STAU1, SGPP1, MECP2, NONO, ATP6V1H, NDUFA1, HLA-DRB1, SLC1A3, JAK2, TGFB1, RPL7A, PICALM, TRIP11, CTNNB1, NFAT5, CD14, RFX3, IFNGR1, WNK1, TSPAN14, MAP4K4, IST1, CFL1, TMBIM1, DYRK1A, EIF2AK2, PRDM1, RPS28, EPSTI1, IDH2, LAPTM5, RAB29, B2M, SLC16A10, ZFHX3, NLRC5, TRERF1, WNT5A, PRKCA, ICA1, ARHGAP35, CEBPA, WDR7, SLC4A7, GNAQ, TRIM14, FLOT2, MBNL2, EPHB2, CSNK1E, ERC2, EAF2, GRIA2, CTNNA3, SLC44A2, SLC2A13, LPIN1, DISC1, MRPL1, JUNB, WIPI2, RIPK1, MGAT5, MAPK1, DNM3, ADRB2, SNX6, CD4, SMAD3, GTF2A2, BCL6, MEPCE, RICTOR, PRKAA1, MCPH1, FCER1G, SLIT2, VCP, MTF2, CEBPD, SLC43A2, DPP10, NEDD4, MAFG, IL18, ZNF76, PZP, PON2, SPG7, GTF2I, MYO1D, WDR1, MDM2, NEDD9, USP22, CGGBP1, UBE2I, BCL11B, ITGAL, MAPK14, SKAP1, HIF1A, PGM2L1, FERMT3, CALM1, SIRT5, PLP1, ATF4, SIGLEC1, GSN, ELF1, SREBF2, IPO7, CDK11B, UGCG, FCGBP, P2RX7, RUNX3, MTMR10, CHD4, NUP160, PILRA, SLC38A2, TRIM22, RNF149, ACAT1, APH1B, BMPR2, SPAST, MCU, NFKBIZ, NLGN1, SREK1, COX4I1, ATG14, GPX1, KIDINS220, IKBKE, SPTLC3, E2F3, GAB2, LEF1, CACNA1A, PRNP, SLTM, CALCR, DOCK3, NFATC3, DROSHA, MAGI1, ESRRG, SLC22A23, SLC40A1, TRIM4, TNFSF10, PLTP, PECAM1, NRF1, MARK3, RFX7, APP, FLOT1, PRDM10, RPS2, TMF1, DLG2, BID, DPYSL2, ABL2, ATM, JUN, UBE2N, JUND, PPP3CA, CACNB2

Column: 41598_2023_27420_MOESM1_ESM.xlsx-Oli-SYMBOL
Caption: AD genes, expressed in at least one of the considered brain cells (Supplementary Fig. **1**)  Supplementary Information 1
Genes (1298): PTGDS, EP300, IPO7, SAMD12, ANXA5, ANXA4, CHRM3, LAMTOR5, SCARB1, PDHB, CTNNA3, DHTKD1, CFTR, RNF40, TMEM178B, LDB2, FOXO3, PAPOLA, LEMD2, CSNK1D, AGO2, DNMT3A, NUMB, ACAT1, SCARB2, ARHGAP26, BCHE, PPP1R7, GART, STXBP5L, DBT, GABARAPL1, TAF5, HINFP, XPA, TRPM7, ASCC2, CTBP1, CRHR1, TEF, LRP6, ZNF644, PAK1, ECE1, ATP6V1B2, OPALIN, ZNF444, DAP3, DPF3, ESRRG, EAF2, NFKBIA, HTRA1, RAB7A, ATP6V0A1, CDC42, PTEN, GNG3, LCORL, MARK2, ATG13, DPH7, RELN, TEAD1, KCTD4, BEX5, SLC5A11, PTK2, ZNF250, TAOK2, MRPL40, MDH1, PRDX3, HPCAL1, CES4A, AKT1, KALRN, GRIA3, TMEM219, CASS4, FLOT1, MAP4K4, DOCK1, PTMA, TF, PKNOX1, CSNK1E, GABRG3, CHMP2A, CDK5RAP1, PSMD1, CD2AP, CREB1, SV2B, NNT, SLC12A2, HTR4, ZNF75A, GOLM1, DDIT4, SLC8A3, CYFIP2, HSF2, MAPT, SLC47A1, MYO10, PGLS, TLN1, MTF1, TAF8, NEDD9, HSP90AB1, HSF4, SLC44A1, PTPRB, RAC1, NPAT, CLOCK, STXBP1, MAP7, HLA-A, SLC1A2, BCL6, SLC6A12, ITPKB, CCDC82, HNRNPU, LNPEP, ADAM10, CTBP2, RAB8B, RAP1B, ATF6B, GPS2, RIMS2, SGPP1, ZNF385D, HTT, IL16, TMEM259, ACVR1, KIF5B, MIEN1, IQGAP1, VCP, TLR4, CHST11, RAB4A, DHCR24, MARK1, NEFM, MAP2K1, RELA, EIF2AK3, MAF1, MATCAP1, TRIM4, EPHA3, FAN1, SIRPA, YBX1, TRIOBP, NQO1, ESRRA, TRIM13, DMD, PTCH1, ABCC4, ANP32B, NRXN3, CCP110, FTO, ZSCAN23, HOMER1, NACA, NCOA5, IKBKB, CDKN1B, HFE, CST3, UBE2N, GTF2IRD2B, ABCG1, PTPN11, MRPS22, FADS1, KCNJ10, CYC1, XPO5, NR4A2, PTPRT, RDX, PDK1, SLC22A5, BAG4, SNAPC3, APLP1, CLU, GPC6, HDAC6, ATF4, BRD8, TAB2, KDR, SLC24A1, RB1CC1, RFX3, DDOST, MAFG, SLC2A8, STAG3, DPP10, PCDH10, BBX, UHRF2, ZBTB18, SGPL1, ID3, LRP5, NRG3, TAB3, FOXJ2, GSK3B, ZNF281, PRDX1, MAP9, UGT8, AP2A2, AIFM1, CSNK2A1, CD22, ATP2B2, GPHN, PIK3R4, MFF, NRBF2, NACC1, WNK1, HSD17B10, HSPBP1, NRG1, OPHN1, STK39, SOX12, SEMA3B, TGFB1, PLEKHA7, MSN, ABCA6, KLF12, NLGN2, CHCHD3, REXO4, SLC13A3, PSPH, RABGAP1L, CNBP, DYNC2LI1, BSG, PHF1, SNAI3, ABCA3, ATF6, CELF1, BRK1, PSMC1, NFATC1, NFYB, IGF2R, NFIB, EPHA4, RAMP3, VEZF1, LDLR, MRPL37, MTF2, SLC12A6, MAP3K13, BCL2, MAPRE1, BCR, POU3F2, APAF1, COL25A1, BMPR2, RICTOR, GTF2IRD1, NEFL, SLC27A4, OLIG2, CHRNA7, WWTR1, APLP2, GRIN1, MBD3, GPIHBP1, UBP1, ANGPT1, RB1, CACNB2, BSN, DLGAP1, MAX, PRDM10, ZNF396, OSBPL2, SLC7A8, GSTK1, CR1, TMBIM1, RPS3A, S100A6, AP2A1, SP3, CACNA1C, TTYH2, AUP1, SMAD4, NDUFS1, KPNB1, KLF13, EGFR, SLC5A6, MRPL48, SREBF2, GPRC5B, PTGES2, MEIS2, CNP, IRF2BP2, ISCU, MAPKAPK2, APOE, ATP2C1, LPL, SLCO3A1, HECW2, ALK, AGPAT4, BRCA1, FKBP5, PTPN13, MAPRE2, PPP3CA, ITPR1, THAP7, SLC24A3, EIF2AK2, STT3A, SEMA3A, EEF2, BEST1, KCTD7, KCNH8, LAMA2, GRM7, GLI3, CACNB4, RAMP1, ENC1, ZNF140, PGM2L1, ERBB3, MRPL1, TIMM13, GBA1, PCDH11X, CARNS1, SLC24A2, CKAP5, ERBB4, FOXP1, ACTG1, MLX, ATM, SLC7A1, MFGE8, AP3B2, PPID, SLC6A8, ABCA2, SVIP, HSF1, WIPI2, ATP6V0D1, NCOA4, GPM6A, IRAK2, PPA1, GMPR, TRIM5, CTCF, CDK11B, SLC39A6, ILK, SLC1A3, OXR1, TGFBR2, G3BP1, ATG2A, HSP90AA1, GALNT15, BHLHE41, GRM3, SLIT2, NR1D2, PHGDH, CRKL, GTF2F2, PHF3, CLTA, NDRG2, SASH1, RAB5A, ANK3, ZKSCAN1, TTBK2, SLC25A29, CD36, COX5B, GPI, CERS2, HSPA2, PON2, CLTC, TP53TG5, MSR1, RABEP2, ZNF276, PELI1, ZNF449, NMNAT2, JAK1, ACO2, TMED10, HSPA8, MARK3, ANGPTL4, PKNOX2, LRP1, RAB11B, HIF1A, ZNF618, COX15, SP2, CD81, OLFM1, DNM2, QDPR, MAP4K5, ZSCAN5A, GAB1, EFNB2, FOXO1, KIF2A, ZBTB7A, NRGN, P2RX7, CDK7, ZBTB44, KLF6, PLEKHH1, ATP1B3, ITPK1, SNCG, ITCH, NR4A1, SLC8A1, HIVEP1, ZNF282, PLLP, TJP2, TBX6, YY1, SLC4A8, MRPS16, PTGES3, VLDLR, PDE8A, HIRA, PPP2R2B, TCF4, COMT, TAF13, MBNL2, PIK3C2B, SLC35B2, SPTBN4, JTB, MAPK3, NR2C1, AP2S1, RAPGEF6, APBB1, TRIM28, ZBTB43, DCAF12, CNTN5, ADAMTS4, ENO1, BRSK1, HACD1, YOD1, PCBP1, DPYSL2, MEF2D, BLMH, CEBPZ, NUP160, PSMA3, PGRMC1, DLG2, NLGN1, AP3D1, SLC6A15, BLVRA, LRPAP1, MLLT11, ZNF536, RTN1, FOS, NOS1, NLRP1, NFATC2, MAPK1, ACO1, LIN54, HMGB1, SLC39A13, NUFIP1, SLC3A2, SUZ12, DNAJC6, CFL1, GAPDH, PIK3CB, ZBTB2, SCN8A, PATZ1, DCTN1, CACNA1B, DNM1, DPF1, ABCC1, MARK4, APBB3, PIK3CA, ZNF395, BAIAP2, NFATC3, HDAC1, ANO6, FANCC, HEY2, CACNA1A, ATG14, CDK18, COX4I1, ERC2, APBA1, GGA3, DEK, SNTG1, ATF2, OPA3, RFX7, CUX2, ADAM19, GPR137B, HNRNPK, NUCKS1, APEX1, SLC44A2, GTF2H3, ROCK1, MGAT5, SPP1, SREBF1, JMJD6, MRPL57, PSAP, ATP6V1H, EIF2S1, XBP1, P4HB, ACTB, APH1A, SOX9, TAF4B, ARHGAP35, STARD10, HNRNPA1, TAOK1, IPO5, NR6A1, APC, TUFM, FADS2, RTN4, NFKBIZ, CAPN2, TGIF1, BST1, TRIM8, ITGA2, STT3B, BIN1, PPP5C, NR2C2, SOX2, RPLP1, E2F4, GFAP, CYP27A1, WDR1, AP2B1, SORL1, EFNA1, ATP8A1, ATP2B1, CASP6, POLR2E, IFNGR1, PNISR, SLIT3, HMCES, SLC22A1, SQSTM1, BAMBI, TBK1, LCOR, KDM3B, IRF7, DPF2, SORCS1, SLC38A1, RAB6A, MYPOP, SRGAP3, SIRT2, DNM3, NTRK2, LYAR, MBP, GARNL3, NRF1, TCERG1, ACSL1, IST1, GTF2H2, LGALS3BP, NHLH2, DROSHA, CTSB, DLD, RASGEF1B, KEAP1, WDR7, RPS6KA2, ZCWPW1, ABL2, PSEN1, ZNF274, RHOBTB3, TAF11, PTK2B, PIM3, CRYAB, P3H1, GAP43, DVL2, DUSP22, TAGLN3, MOBP, SOX10, DMXL2, GRIK4, NONO, RPL5, IGF1R, ESR2, SLC25A4, HMGCR, MOG, USP11, MAZ, LRP2, RYR3, NIPBL, ABI2, SFRP1, APH1B, NGFR, RPS6KA3, CPAP, REST, VSNL1, TRIM47, KCND3, SPG7, FLOT2, SLCO1A2, FIBP, NCSTN, TBP, ADNP, CYP46A1, PRKD1, PADI2, NCKAP1, MAP1A, UBQLN1, SLC36A1, NDUFA1, DOCK2, ANLN, ZNF345, NR3C1, CTNND1, NOX4, SLC6A1, NUPR1, PRKACA, CLDN12, SLC2A13, KCNIP3, TCF12, COX6B1, TESK2, BECN1, SP1, FGF2, CD9, EEF2K, HES6, PPP1CC, TMF1, CCNH, NLGN4Y, SLC16A2, PAK2, CSRP1, DRAP1, TRIM27, LINGO1, P2RX4, ZYX, KNOP1, ARF6, RANBP9, CCDC102B, ELF1, DNAJA4, ETV4, GPC5, MGST3, GSTO1, NDUFS2, STAT3, SLC25A11, WNK3, YIF1B, DPP6, KLHL3, SNAP25, FNBP4, PRKCA, ITM2B, COL18A1, ABCC5, PDHA1, ATCAY, UGCG, SH3GLB2, SLC6A9, MYRF, SOX8, DICER1, TRAF6, TAF9B, GABRA1, ATG101, JUP, HIF3A, PARK7, ZBTB33, SOD1, ZBTB26, TJP1, CDYL, GTF2A2, RBM48, DYNC1I1, TAF7, ZIC1, NFASC, PLP1, MAPK9, CREB5, TLR1, NAE1, MRPS23, PPARD, PSMC3, GRIN2A, CLTCL1, COMMD6, SERPINI1, SLC1A4, CAV1, CEP97, NSUN4, TAF6, ZNF501, MCPH1, FOXK1, PRDM4, TCF20, MDH2, JUN, DAPK2, ODF2, GTF2B, PBX1, DNAJB2, EHMT2, ZNF136, KLF15, OLIG1, SLC8A2, TMT1A, SRR, KIF1A, CLDND1, VCAN, JAK2, FERMT2, SLC16A1, CBL, PTN, SNTG2, NEDD4, CADPS, MID1IP1, MAP1B, KAT8, JAM3, EEF1A1, ITGB1, MCU, RPL35, CYFIP1, RAB29, BAD, PLXNB1, CHD4, ELOVL6, EVA1C, ZBTB16, ROCK2, LDLRAD4, RUNX2, MTR, ATMIN, ACTN2, EZH1, PXN, CIRBP, TFAM, IRF2, NFX1, FABP5, CSNK2A2, TPST1, ATP6V1A, PREX1, SNCA, SDHA, POU2F3, CAMKK2, PPP2CB, TFAP2E, ID2, SCN10A, LEPR, CGGBP1, FABP3, ELK4, SLC16A7, MTOR, ZBED11, RPS27, CCT6B, CLTB, GJA1, RAB21, TSC22D4, ITPR2, SEC14L5, BRSK2, APP, YWHAZ, TMBIM6, PTTG1IP, CIAPIN1, LAMP1, AK1, RPS2, CAMK2D, SLC4A7, ZNF821, SNX29, DCTN2, CALM1, INTU, ZFHX3, IRS2, FBXW7, CSF1, SNX1, SENP1, EHMT1, CDK5R1, DIO2, ABI1, FYN, CDH2, FGF14, SUN2, CREM, RFX2, CERCAM, POU6F1, TPI1, HABP4, DBI, PTPRJ, ROBO1, NFIX, NFIC, DAD1, BACH2, RORB, GABPA, ZBTB37, HDAC3, ZNF12, TARBP1, HRAS, DNM1L, MTRR, SPRED1, VPS4A, LARP7, SREK1IP1, IMMT, ATP6V1E1, FRMPD4, CASP8AP2, TUBA4A, HS3ST5, DISC1, MRPS6, GAS7, MAP4, RRBP1, LRPPRC, RXRB, GRN, SCARA3, GNB5, GTF2A1, TCFL5, CSNK1A1, MRPL46, KIDINS220, NHERF1, EIF4E, DPY30, RGS4, ZNF787, KIF5A, DVL1, CASP3, LIFR, PLCG2, STAU1, MXD4, DR1, RHOA, KDM1A, MTCH2, NRXN1, TP53, TRIM62, MYO1D, CRY2, RAB3A, FBXO44, CS, ETFA, VEGFA, MRPL14, SPAST, KIF5C, TAF1, TFCP2, DESI1, KHDRBS2, CLDN11, IDH2, DAPK1, TAF12, SMAD5, STMN2, SLITRK5, LRP4, APOD, KCNQ5, SLC7A6, TMX3, HOXD1, TRIM37, SPCS1, PPP1R12B, BCAS1, ARSI, ABCB1, BICD2, HSPG2, RNF4, HSPB1, GRM5, ULK1, SIRT5, ATR, CTSL, ANKS1B, TTBK1, TLE4, CLASRP, CSMD1, NFAT5, PROX1, CRIM1, TRIM52, EAF1, PRKAR2B, CAMTA2, NKX6-2, CREB3, NDUFS7, GABBR1, MRPS15, IL6ST, ZNF141, SPPL2B, UNC79, PIK3C3, ARNT2, PRNP, CACNA2D1, BCL11A, TRADD, CDK5RAP2, FGF12, DOCK3, GTF2E2, SLC27A1, PPP1CA, RABEP1, SLC6A6, GABBR2, ELAVL1, HMBOX1, LACTB, CISD1, EFCAB13, IQSEC1, MEF2C, MALT1, SMAD2, BAG1, ZSCAN31, WBP2, AMBRA1, NDUFV1, CD63, GSTP1, CA2, HMGA1, TFEB, SH3GL2, FOXJ3, NR1H2, ABL1, DYRK1A, HNRNPM, ATP9A, GREB1L, ZNF263, NACA2, NFKB1, CPQ, USF2, CHADL, SNTB1, GAB2, THRA, TFR2, GPM6B, TAF2, TMEM106B, MAFF, SNX6, FIZ1, NR1H3, UBTF, GPR37, CASP9, CDH1, OCLN, HDAC9, RFX1, MAP2K7, EML1, TCF7, TUBB2A, GUCY1A2, ZNF133, ABCA1, SH3TC2, CXCR4, KLF3, ATP2B4, SYP, SYN1, ATP1B1, ADAM9, DAAM2, PRKAA2, FIS1, ELF2, TMPO, MAPRE3, MTHFR, TAF3, BACE2, CTNNB1, LPIN1, TMEM184B, MRPL43, GTF2I, DOCK4, TAF1C, NLRC5, PTPDC1, GDAP1, RTN3, MTMR10, ZNF704, PRDX6, SATB2, B2M, CHUK, MRPL39, SET, NR3C2, CD200, EPHB2, ADAM17, ATF3, INSR, CAST, PRDM2, PCMT1, GTF2IRD2, HP1BP3, PRDM6, ZNF684, CREBBP, FOXN2, POLG, CD47, UBE2I, LDB3, PICALM, UQCRC1, GRIA2, SH2B3, PDIA2, PREPL, SGIP1, CLPTM1, MRPL50, NSF, MECP2, JUND, DDIT3, C1S, MYO15B, SIN3A, BAG5, BICD1, PTPRH, SREK1, CSGALNACT2, CHORDC1, SNAP91, THRB, KAT2B, RIPK1, ATP1A1, MAGI1, UNC5C, EED, LMNA, CYCS, TAF4, NLGN3, DCLK1, EPB41L3, EPHA7, CNTNAP2, PLCB1, PIN1, THAP3, LHFPL3, GRIA4, LPP, SYT1, FRAT1, SIRT1, CPSF4, ZNF771, GREM1, FA2H, BAX, PPARA, PARP9, SLTM, ETV5, GNAQ, TFE3, CBX3, ZNF32, ZNF76, NCAM1, FKBP4, ATP2A2, TBX19, LGMN, NDUFA10, SRSF2, CALY, GMFB, RAB11FIP4, DAB1, TRIM32, RFXANK, PAFAH1B3, SLC2A1, JUNB, KIF13B, NLGN4X, SLC22A23, CUX1, SLC38A2, TFRC, RAB11A, MAPK14, NOTCH1, APBB2, ZNF609, MDM2, RAD21, TSPAN14, MAF, CHN1, MAP2, MAPK8, GABRG2, SNAPC4, IDE, ZBTB20, GSN, USP22, TRPC1, LRRTM3, SPARCL1, RUFY3, VWA1, TRAPPC13, PRKAA1, BACE1, COX10, GMEB1, NAAA
